Gene lists read by software from the paper's tables and supplementary files (Rummagene). Names were converted to human gene symbols, whatever the organism studied; row order is not kept.

Genes (38): TGM1 BCR DPYD TNFSF10 PRKAA2 LTB4R SRM REL NFKB1 HBB GATM ACADS CA4 CA6 SSRP1 HBG1 APOB SMS UCK1 C4B CSNK2A1 OXA1L PYGM PARP1 GNA15 NOS2 BCHE MTHFR CDK2 UMPS NRDC ACSS2 MUC2 LIG4 CKMT1B RAB27A CKM TAOK2
Column: ao5c07657_si_001.pdf-32-Label

Genes (53): CBL NOS2 SIGLEC9 MAPKAPK3 VCAN CDA GIMAP4 CLCA1 PLAU CIT MPO MMP9 CHD9NB NFKB1 PLEK PRG3 ALOX5 GCA CELF2 RETN TGFB1 MMP8 S100A8 DNAJC13 LTB4R CD177 DAP AGAP2 FNBP1 LETM1 INPP5D CA4 FCN1 OLFM4 ALOX5AP TREM1 PRTN3 VNN2 DYSF BNIP2 QKI SPTBN2 PREX1 S100A13 SMPD3 FCAR MGAM XDH HSPA8 RAB31 CTSG ARAP1 TBC1D2B
Column: ao5c07657_si_001.pdf-34-Unnamed_0

Genes (19): CHP1 ASAP1 EVI2B NAMPT GMIP RDH14 AZU1 CAMP FGR PTPRC SVIL ATP11B MAPK14 DUSP23 FERMT3 VNN1 IFITM3 CYBA ITLN1
Column: ao5c07657_si_001.pdf-35-CNKSR3

Genes (35): FBL BABAM1 CPVL IMPDH1 CHST14 PTPRO PTPRN2 RPLP2 STBD1 TWF2 SNW1 ITGAL LCP2 MSR1 ARHGAP4 TLE3 BTK DNAAF8 SLC25A24 CNN2 IFIT2 SIPA1 PPP3R1 SNX27 STX6 IFI16 CDSN MOSPD2 TNC FCGR2A FSD1 RBCK1 PDHA1 APOA1 PTPRE
Column: ao5c07657_si_001.pdf-39-ICAM3

Genes (20): IMPDH1 CA4 PRTN3 MPO ALOX5 REL NOS3 XDH TSTD1 RNF213 SPTBN2 NOS2 GCA GNPNAT1 BST1 CTH LTB4R NFKB1 CIT SHMT2
Column: ao5c07657_si_001.pdf-54-Label

Paper: PMC12658698
